Paper: PMC12956270
Gene lists read by software from the paper's tables and supplementary files (Rummagene). Names were converted to human gene symbols, whatever the organism studied; row order is not kept.

Column: v1.xml-Table_3-Gene
Genes (8): TET2 BRCA1 CHEK2 DNMT3A PHIP SDHC ATM SEC23B
